Source: Rummagene, which extracts columns of genes from supplementary tables. Genes are given as human symbols even where the study used another organism, and not in the table's order.

Genes (5): TCEA1, IL6, PTPRF, CRP, NR3C2
Column: 12873_2026_1751_MOESM1_ESM.docx-13-Marker_2

Paper: PMC13786631
